Paper: PMC13582560
Source: Rummagene, which extracts columns of genes from supplementary tables. Genes are given as human symbols even where the study used another organism, and not in the table's order.

Column: Table_8.xlsx-Day3_intersection-Gene_symbol
Genes (24): ALG5, ARIH1, ARPC2, CCT3, CCT4, CCT7, CCT8, CDC40, CDC42, CYC1, CYCS, HSPA1A, ITGB3, MT-CO1, PABPN1, RHOA, RPS5, SDHB, SDHC, UAP1, UGP2, UQCRFS1, VPS4A, VTA1

Column: Table_8.xlsx-Day5_intersection-Gene_symbol
Genes (57): ACLY, ADH5, ALG11, ALG5, ATP5PD, ATP6V0B, ATP6V0C, CD5, COX7C, CS, CYP51A1, DHCR24, DLD, DLST, ERGIC3, FA2H, FBP1, FDFT1, GCSH, HMGCS1, IDH1, ISYNA1, KCNH6, KLK15, LSM3, LSM4, LSM5, MDH2, MRPL15, MRPL41, MRPL43, MSMO1, MTFMT, MTHFD1, MTHFR, MVD, MVK, OGDH, PAM16, PDSS1, RPL17, RPS14, RPS2, SDHA, SF3B6, SFXN5, SLC25A10, SNRNP27, SNRNP70, SNRPC, SNRPD1, SNRPD2, SUCLG1, SUCLG2, TOMM40, TYRP1, UGP2

Column: Table_8.xlsx-Day7_intersection-Gene_symbol
Genes (68): ALG11, ALG5, AMPH, ARF6, ARPC3, ATP5F1B, ATP5PD, ATP6V0B, CAPZB, CDC40, CDC42, CLC, COX6A1, COX7C, CYCS, DLAT, DLD, EIF3J, EIF3K, EYA1, FBXO3, GAPDH, GAS1, GPD1, GPI, HSPA1A, LSM2, LSM3, LSM4, LSM5, MRPL15, MRPL23, MRPL30, MRPL32, MRPL41, MRPL43, NDUFA8, NDUFB2, NDUFV2, PAM16, PEX7, PRPF31, RAB5C, RHOA, RPL32, RPL36A, RPL8, RPLP2, RPS10, RPS12, RPS14, RPS15, RPS2, RPS23, SDHA, SF3B6, SNRPC, SNRPD1, SNX4, SRF, SRP9, TIMM22, TIMM50, UAP1, UBE2I, UGP2, VPS4A, VTA1

Column: Table_8.xlsx-Shared_intersection-Gene_symbol
Genes (13): ALG5, ARIH1, CCT3, CCT7, CCT8, CDC40, HSPA1A, ITGB3, LSM2, PABPC1, PABPN1, UAP1, UGP2

Column: Table_10.xlsx-Target_primers-Abbreviation; Table_10.xlsx-RNAseq_qPCR_comparison_x0009-Gene
Genes (8): ALG5, AMPH, CCT3, COX7C, OGDH, PABPN1, RPS14, UAP1
